Paper: PMC12362845
Source: Rummagene, which extracts columns of genes from supplementary tables. Genes are given as human symbols even where the study used another organism, and not in the table's order.

Column: 12985_2025_Article_2784.nxml-Table_1-Host_Protein
Genes (22): AGO2, CAD, EHMT1, EIF2AK2, G3BP1, HMGB1, IFIH1, IRF3, NXF1, OGT, PABPC1, PCBP2, PTK2, RBMX, SMYD3, STAU1, TIA1, TIAL1, TLR3, WDR5, XPO6, XRN1
